Paper: PMC12178381
Source: Rummagene, which extracts columns of genes from supplementary tables. Genes are given as human symbols even where the study used another organism, and not in the table's order.

Column: mmc2.xlsx-TSO500S_QPC_metrics-Supplemental_Table_S2_Exon_Base_and_Mutation_Coverage_in_TSO500S_and_QPC
Genes (577): PTPRD, QKI, CD74, BCL10, ACVR1B, GNA11, P3R3URF, TFE3, FGF3, ABL2, TP53, EP300, PTPN11, SETBP1, DNMT3B, H3C12, TTC6, FLI1, PAX7, ELOC, ERCC1, JAK1, MRE11, CUL3, TSC2, FGFR3, PIK3CA, IRF2, PPM1D, ETV5, H3-5, MAP2K2, TFRC, SYNE1, FGF19, NOTCH1, PLCG2, RB1, EPCAM, SMO, RIT1, FGF9, SMC1A, NUTM1, PIK3CB, LAMP1, SNCAIP, IRS1, SPTA1, ROS1, BLM, GRM3, DDX41, FLT3, NKX2-1, PDK1, CDKN1A, FGF2, MAP2K1, CALR, GNA13, STAT3, MPL, DHFR, HRAS, MDC1, KMT2B, TNFAIP3, PAK5, CTNNA1, SMARCA4, MAP3K13, KDM5A, KLF4, ARID1A, AXL, PIK3R1, ZRSR2, RICTOR, NDUFB11, H3C13, ID3, EML4, WT1, AXIN2, C12orf43, MET, YES1, SOX17, NRAS, PRAC2, BCL2L1, FGF7, CDKN1B, FGF1, FGFR2, PIM1, ZNF703, TRAF7, ERCC3, FANCF, BCL2L11, BARD1, HGF, EZH2, AKT2, STK40, AURKB, GEN1, FAT1, MYOD1, TCF7L2, FLT1, PHOX2B, ZNF2, NKX3-1, ALOX12B, SDCCAG8, ERBB4, MARCHF9, ATR, STAT4, KLC3, NCOR1, OBSL1, PMS1, IL7R, CD79B, SMARCB1, ERCC4, SMC3, SDHAF2, RAD54L, ERCC5, CDK4, SYK, PARP1, ABRAXAS1, CEBPA, KRAS, STK11, RPS6KA4, CCND3, TBX3, MDM2, EED, FANCG, KIF5B, FLT4, AKT1, PTPRT, NF2, BAP1, FH, RAD51B, IRS2, SH2D1A, FGF6, PAX8, MAP2K4, ARAF, KEAP1, FGF8, CDH1, CDK12, H3-3A, TGFBR2, CRKL, FGF23, MLH1, GPSM3, ARID2, REEP5, H3C3, MEF2B, IFNGR1, BCR, SDHB, VHL, KLHL32, NUDT6, BCL2L2, PTCH1, PRKAR1A, ESR1, GRIN2A, NEGR1, CDKN2A, PGR, CD276, WRAP53, MCL1, H3C6, TNFRSF14, SMARCD1, RECQL4, MALT1, IL19, COP1, H3C4, NOTCH4, MAGI2, H3C11, RHBDD3, CARD11, LRP1B, TOE1, RAD50, AKT3, ETV6, RHOA, ASXL1, ERCC2, PPARG, FOXA1, NPM1, ICOSLG, RASA1, BRIP1, KAT6A, NRG1, RPS6KB2, ZNF217, IDH1, SMAD4, CCNH, MTOR, SF3B1, ZFHX3, SUZ12, FOXO1, KCNK12, INPP4A, P3R3URF-PIK3R3, EMSY, CTNNB1, INSR, RAD51, TAF1, PRKCI, RANBP2, CDKN2B, NTRK2, LMO1, CRLF2, BRCA1, PIK3C2G, SOCS1, RAB35, TSHR, CD274, ERBB2, TET1, INHA, ARID1B, TGFBR1, DHX15, FGF4, FANCI, MYD88, KEL, HNF1A, C11orf65, NPM3, CHEK2, GSK3B, BRAF, ARFRP1, DAXX, FBXW7, BRCA2, KMT2D, FANCD2OS, CSDE1, PYGB, EPHA5, AMER1, PRDM1, RAC1, PRSS8, MITF, SDHC, PPP6C, DNAJB1, ANKRD26, CSNK1A1, MAPK1, RAD52, CDC73, DOT1L, CHEK1, ARID5B, STAT6, GLI1, TRAF2, GPS2, BTG1, INSRR, VTCN1, HSPH1, CCND2, ZNF276, MAP3K4, RAD51C, PMAIP1, SPOP, EPHB1, PALB2, ADGRA2, SDHA, GREM1, NOTCH2, TRDMT1, MST1R, NSD1, H3C14, H1-2, CREBBP, PAX3, CERKL, E2F3, CTCF, INHBA, ETS1, DNMT3A, NFE2L2, PNRC1, RAD51D, ASXL2, KIT, CHD4, FYN, HLA-A, FANCD2, SLX4, FRS2, LATS1, NTRK1, TMEM127, PPP1R13L, CHD2, KMT2C, SRSF2, MSH2, FANCA, H3C7, MFSD11, HOXB13, CUX1, GNAQ, TSPAN31, FLCN, MSH3, BTK, TCF3, ERG, PIK3C2B, TERT, MDM4, SETD2, FANCC, FANCL, HSP90AA1, IGFBPL1, PAK3, BMPR1A, BIRC3, FGFR1, GATA6, YAP1, PTPRS, FGF14, STAT5B, MAP3K1, LYN, BBC3, KDR, BCORL1, GATA3, MAX, MUTYH, NUP93, EIF4A2, LZTR1, MYCL, CCN6, RAD21, HNRNPK, PMS2, GATA2, FOXL2, PLK2, GATA4, MED12, BCOR, STAG2, RUNX1T1, ETV4, SOX9, PPP2R1A, ABL1, HLA-B, VRK2, HLA-C, IKZF1, PIK3C3, PPP2R2A, CIC, SNAPC5, U2AF1, KDM6A, FGF10, EPHA3, MYB, TENT5C, CTLA4, SDHD, IDH2, TIMM8B, PIK3CD, PIK3CG, KDM5C, H3C1, MEN1, MAPK3, SLIT2, FANCE, RPS6KB1, H3C15, CBFB, KMT2A, POLD1, CBL, TOP1, BRD4, CDKN2C, ATRX, RUNX1, VEGFA, RARA, CSF1R, PDGFRB, FGFR4, RNF43, DICER1, LY9, ETV1, NAB2, IKBKE, EGFR, PDCD1, EGFL7, XIAP, LRRC41, RBM10, CSF3R, GABRA6, IGF1R, DDR2, CENPA, TSC1, IL10, IGF2, MYC, NFKBIA, AR, OR10Z1, CDK6, H3C8, STAT5A, PAK1, ZBTB7A, TET2, CCNE1, BCL6, PIK3R3, H3C10, DNMT1, SHQ1, AURKA, BCL2L2-PABPN1, SPEN, CDK8, FOXP1, BORCS8-MEF2B, GATA1, MLLT3, NTHL1, SLC7A8, MSH6, CASP8, HSD3B1, MYCN, BCL2, SH2B3, TP63, FAS, SOX2, KLHL6, INPP4B, PAX5, ERRFI1, ANKRD11, EIF1AX, PBRM1, GID4, CXCR4, RAF1, H3-4, JUN, XPO1, JAK3, SMAD2, B2M, EWSR1, REL, RPTOR, RYBP, AXIN1, POLG, ALK, TMPRSS2, DIS3, DCUN1D1, STT3A, JAK2, NTRK3, CYLD, NF1, STAG1, GNAS, MGA, H3C2, TOP2A, EPHA7, SMAD3, SRC, POLR1G, FGF5, PREX2, DHX8, PDPK1, PIK3R2, NBN, PHF6, CD79A, PRKDC, MAP3K14, BIVM-ERCC5, ZBTB2, ACVR1, RET, SUFU, IRF4, PTEN, SOX10, CCND1, PRKN, FUBP1, IGF1, NCOA3, H3-3B, LATS2, H2BC5, PDGFRA, UBAC2, RHEB, XRCC2, EIF4E, MST1, POLE, APC, INS-IGF2, PDCD1LG2, ATM, ERBB3, NOTCH3
